Gene lists read by software from the paper's tables and supplementary files (Rummagene). Names were converted to human gene symbols, whatever the organism studied; row order is not kept.

Genes (7): CS, GFAP, NDUFA9, NDUFB8, NDUFS1, PRDX6, SDHB
Column: fphys-11-594223.nxml--Unnamed_0
Caption: to OXPHOS system, oxidative stress and neuroinflammation in brain total homogenates by western blot (**Table 1**)  Brain variablesNDUFB8NDUFA9NDUFS1SDHBCore2COXIATP5αCSHNE-ProtMnSODCatalasePRDX6GFAP

Paper: PMC7752860
